Paper: PMC7280269
Source: Rummagene, which extracts columns of genes from supplementary tables. Genes are given as human symbols even where the study used another organism, and not in the table's order.

Column: 41598_2020_66052_MOESM7_ESM.xlsx-Sheet1-Unnamed_1
Caption: Supplementary inforamtion7
Genes (1031): UTP20 SPOCK1 KLHL29 NAPEPLD SLC5A12 LRRTM2 AKR1A1 PKDCC MYSM1 BDH1 GGT1 CX3CR1 RPL24 CYB5D1 RET BCAN TRIM71 TRIM3 NOLC1 IGFBP7 BMP3 SRBD1 LRIG1 MMS19 RIC1 ALMS1 USP16 TXNDC5 IPO5 GRWD1 KIF21A TMTC3 ULK4 LDLR TMEM63B MMEL1 SSPN ZFAT PTGR2 IHH TUBA4A FCGBP USP3 ABCG4 MINDY4B ATG4B NTSR2 AHNAK REELD1 KPNA2 TREH MYL1 CENPE FAM234B GIT2 GDPD5 NXN RPL13 CFAP70 MAP2 GAL3ST1 GLB1L2 XPO7 ACAN MUC22 CYP2C18 L1CAM SLC4A7 CAV1 SLIT2 IPMK HARBI1 BET1L LRPPRC MRC1 WNT1 PMFBP1 CNBP GABBR1 TMCC2 ANKRD63 EFCAB6 POLG FAU DRC8 SBSPON TARBP1 CCDC42 TCF15 MEIG1 SCUBE1 SCRT1 RPAP1 SPATA22 SPEG AMPD2 SEPTIN3 LSM14A NAIP CKM DMRT2 UNC80 SLC19A3 VTN SLC5A6 MAP1A DMRTA2 P4HTM FIG4 RAPGEF2 TTN GRM3 CKAP2 STMN1 RPL11 SMTN LETM1 TAB2 LAMP1 ATP13A4 DUSP22 FCN3 RERG EPS15L1 TLCD5 H4C14 SPATA20 PARP6 TBC1D24 HECTD4 NAALAD2 PAX8 SLC16A3 ST7 EDNRA JAML GRIN1 SELENON GLTPD2 TMEM121B NIPSNAP3A TJP1 SLC6A5 CES1 WDFY3 GLRX2 STXBP1 OR5V1 ABCC4 ANO8 CRHR1 TAAR2 CCDC102A TRPC6 H2AZ2 SMG6 NCEH1 TPM3 SPMIP11 TIMP3 PDLIM7 MUSK NPHP3 GLIPR2 PCGF1 VPS13C CDS2 GRID2 CCKBR MED27 ZCCHC12 TPR OPA1 MIB2 LARP4 ACAP2 PRRT4 KRT1 TCF7L2 TEP1 SPINT1 MDH1B REXO1 NOP2 UHRF1 PDE9A ST6GALNAC5 ASPH LNPK ELAC1 ODAD4 GRIK2 PLK2 CHN2 ATP8A1 PTPN11 SETX STK11 ERF PCLO CFB GOPC DNM1 H1-0 MYO15A C1GALT1 OLFM1 SIM1 FOXG1 SLC7A8 WNT6 ADGRG4 FEZF1 GALM CFAP58 ING4 NT5E ASGR1 FMNL2 ZFP41 FHL3 SMN2 NDNF SAMHD1 DPEP1 FOXP1 HVCN1 LINC02210-CRHR1 CNBD2 GSTT1 EPGN PCYT2 SETD1B STARD10 LARGE2 MYO1B SULT1C2 HMCN1 CPS1 TMEM151B AKAP14 PRELID2 NKX2-1 MPPE1 FRAS1 PPM1L FZD8 MAPKAP1 PHACTR2 ABCC8 HRH4 FBXL15 USP22 FSTL5 UBE3A LGALS8 YPEL2 ADAMTSL3 CYP3A4 SLC23A2 RPS11 FTH1 RPL29 TRIM8 PELP1 KIAA0825 PAFAH1B1 SLC5A3 MYH6 BCAS2 ARID2 SPEGNB SSC4D ADA RAB29 POGK GALNT10 DNAI1 ITGB1 DIS3L LTB4R GPR183 HPGDS SLC22A16 CCDC141 CORO2B ITSN1 SNED1 KLHL26 KNTC1 LGSN GNRHR TLR3 CRTAC1 NUP214 MGST1 RPS27L BMP1 WDR25 SERGEF SLC60A1 SLC20A1 KIF5C ABCC6 ELAPOR2 TTC29 FNBP1 ZNF362 LAMA4 LHFPL3 CHRNA1 BRD10 KMT5A NDUFB1 CYP2U1 CEPT1 SYDE2 APOD BRS3 RASD2 GAA U2AF1 STMN2 CROCC ACCSL GSTA4 CLASRP TRPC4 SLC24A5 SH3BGRL3 CADPS OSBPL6 NAGK CSMD1 KATNB1 INPP5F ADGB SLC6A9 GRIP1 ANKRD55 GLRA3 NR1D1 PDE11A TAOK1 BIVM ARSA H1-2 DSCAM TACR2 PRDX6 FASN IVNS1ABP TRIM17 CHDH SEC23IP ZNFX1 ATF3 S1PR2 FAAP100 PODN ADGRG3 ADD1 ARRDC4 KPNA6 ANK2 PPFIA1 DPP9 TSEN54 MMP24 SPATA31H1 DIO1 ARID1B TNS3 AGRN SUSD2 MTMR7 SIRPB1 OTUD5 FLG2 MFSD6L TMEM200B KLHL28 DDHD1 ZNF160 TOPORS DGKQ SLC7A3 GAS2 TMEM25 ABHD15 CNGA1 TAGLN WDR3 TRIM13 CREM UBASH3B RAB37 PTPN23 AK8 MECOM ADGRD1 SLC24A1 KIFC3 PTPN13 CIMAP1B RALA EXOC4 SLC12A8 PEBP1 ST3GAL3 TIMP2 ATM CSRP2 SLC9A5 TGFBI AVPR2 ACOX1 CFAP68 ACTB MARK3 TRHR FAM110C NDP GRIN2A GSTM4 COL2A1 RNF17 ZCCHC13 MID1 REV3L CFAP95 MROH1 RGN NEK9 GALK1 LACTB COL4A5 SRPK2 PRKAG2 SYT12 LIN52 HTR3D SLC8A3 FASTKD1 GPR155 RAD9B PPP1R36 KCNH1 ENPP7 KIF13B ANKRD28 TCF24 IPO4 ANKRD29 BRAF TRIM59 DNAL1 ADGRG2 SLC38A10 QKI THAP9 LPA EMID1 MSR1 GAD1 SLC4A11 CLEC19A GAK TLCD3A SLC49A4 NCDN ZBTB49 ITGA9 UBA1 PNLIPRP2 NUP210 TRAF3 MED29 SPMIP10 CLPTM1 RPL23 NAGPA ANKRD50 APBB3 MINDY2 ABCB4 DGKZ APAF1 RNF216 PROM1 GTF3C1 TGFBRAP1 ST6GALNAC6 CXorf65 FPGT-TNNI3K GRM6 TBX2 PTPRE RPS28 STS GAREM1 ABCB6 MAOB ARSI TPCN1 APBB2 RGS7 DRD1 H2AC21 PCSK9 TH NLRC5 STAC3 CCT2 SQOR CSMD2 RANBP3 LASP1 ZNF474 CPD KIDINS220 NEDD4L NYX ANK1 H3-3A XPR1 TSPOAP1 AMN PHKB AREL1 RPTN ZNF654 STK4 SYNRG SPMIP1 PDLIM5 GATM MUC2 SLC15A2 SLC51A RPS7 TES PROZ CCDC186 GRIA4 CD9 AMY2B PALS1 MAGEE1 CADM1 COL9A2 TMEM164 POMT1 ATP5MK ABCB10 ARHGAP21 TIE1 BCHE UCHL3 WASF2 TRIP11 CPED1 HYCC1 MORN1 HNRNPDL GPR22 RABGAP1 CELSR1 PLXDC2 PAM GHSR SLC29A1 DOK7 SEMA6D FGFR3 SLC34A2 MTUS2 DNAAF9 LOXL3 MCF2 DNMBP NR4A2 SORBS3 DNAAF10 PRKCD RXFP2 PLEKHH2 BMPER HSPG2 ZNF507 BTN3A3 CFAP65 HORMAD1 AVIL FURIN TNNT2 OIT3 TRAPPC10 STN1 STK32B CIMIP2C PHF2 ATP2C1 MYL12A SLC38A9 SVEP1 NTF4 CPLANE1 MTMR9 TAT ACTA1 SRC DHCR7 TMPRSS9 C10orf53 FABP2 CPT1C NFX1 RSPH1 TTYH3 AACS NR2E1 MMP17 AMN1 GNPTAB NLRP4 PCSK7 EEA1 TNR METTL27 SSTR3 KLC1 PTEN QRFPR ATOSA ZDHHC2 RPS24 LRRC70 LIPA AMIGO2 KLF2 RNASET2 SULT4A1 PRDM9 CBS SLC6A8 ST6GALNAC3 SLC7A9 CPN2 STX1A ACSL5 ATRX CERK HERC2 NMBR RB1CC1 UNC119B TRIM36 ATG14 HTR3A GALNT7 CEP85 ARRB1 ADCY10 HTR1D LRRC15 USP24 TMEM181 XPNPEP1 LRP5 CPT1A ALPL NLRP14 PROX1 GPX1 PDE5A CPNE8 NRXN1 SMCHD1 RAB30 SELENOK SPARC DBH GSAP SSTR4 HLTF ENPP5 MYORG SIRPD NPSR1 BHLHE22 DCUN1D4 CNTN1 MEST SEMA4B TECPR1 TSPAN3 POU3F2 OBSCN CFAP157 TASOR KIF24 PRUNE1 FLNA TTC39B GPR158 DNAJB6 TRIM23 OSBPL9 COL11A2 BTAF1 TLNRD1 SEC14L2 TPST2 TMSB10 HIVEP1 CHD9 KISS1R ABHD2 TRAPPC8 GAMT ANKRD17 AGAP1 LMBRD2 MARCHF3 CABLES1 MDN1 PTPRB RAB39B MANEA PHF24 NWD1 CLEC5A UGGT1 PMIS2 FRMD3 RAB2A CSAD SPTAN1 CACNA2D1 OSBPL8 SPAG17 CFHR5 RPL4 COL14A1 ADRA2A CAPN3 PACRG NTAN1 SLC16A9 RUNX2 SLC7A14 SCG5 UGT2B4 NWD2 MFSD6 TIMP1 CHTOP B3GALT1 FEZ2 NLRP3 NDUFA11 TP53BP1 SLC44A1 HTR3E NTN1 ZNF423 GBA2 DNAH10 AASS TPP2 STOM HRH3 PIERCE1 OR10P1 IFI27L1 SLC38A11 CPTP SARM1 ALDH2 GGT7 TINAGL1 UGT2A3 DCLK1 ARFGEF1 EIF4E3 HPS4 SPON2 CYP1B1 DMC1 RNF11 KLHL17 HS3ST4 AP4E1 RILPL1 DSPP ARHGAP27 HEATR1 CIRBP HOXB7 XPO6 VANGL1 IGFALS SLC8A1 CD5L GOLGA6L2 UBE2J2 KIAA0319L TRPV6 ANPEP AKAP1 STX6 ACTN2 VCAN DSTYK SEMA7A SLC35F5 CCDC13 RAB6A DNAJC16 ABCC1 SOCS7 GCC2 RABL6 SYTL3 TBC1D2B KAZALD1 PTPRM VAC14 ATP5PD CYP27C1 BARX1 HLX RIGI COL24A1 SYT15 ADCY5 PCYT1B GRAP2 SH3D19 CASP2 GDF11 SMC5 CKAP5 FAM174A MGAM GRAMD1B CRY1 AP3B2 SLC45A2 ANKRD6 ADAM23 DNAJC13 LRRC23 ADARB1 HELZ2 NEURL4 PAPSS1 ESRRB MYO7A PLXNA2 GPR153 VAV2 ANKRD10 SALL3 LOXL2 PLEKHM2 NPFFR2 CCS CSPG4 NOD2 RHCG TDG KIF1B PTF1A ITGA8 CLEC4A C18orf63 SLC27A6 HNMT CATSPERG NIPBL ROGDI SPECC1L TPT1 PC TRIM2 CNTRL SCARA5 LHCGR TSHZ3 MIEF1 ERCC4 MSI1 CHRM2 SPEF2 TBC1D16 PXYLP1 SLC5A9 TDO2 CCDC87 BPTF GRIA3 ACTRT3 SLC22A3 PNPLA4 MAB21L2 RNF225 MFSD1 ATP13A3 CNGB1 CALM1 SLC35E4 RPL30 IKZF1 CFAP100 DCAF15 B4GALT7 KDM8 SMKR1 SH3PXD2A TRPA1 ARHGAP32 ANKRD66 KCNK12 STK10 DNAH5 ERC1 TOPBP1 ICA1 PTPRK LRP12 IGLON5 CASR AQP8 VCPIP1 ABCA2 HYOU1 SF3B1 ZNF84 DLL3 SEC61G PRKCI SLC30A2 MAP4K4 GAPVD1 TUBA1A TMEM259 ROBO2 CHRNA3 TLL1 TBC1D30 LRATD2 RASGRP3 CEP152 DCAF12 EIF2AK3 NOL8 ATP6V0A1 CDH23 VPS50 MGLL NTRK2 TANC1 FBXL16 GPR61 RHBDL3 COL5A1 ZFYVE27 MEN1 NRXN2 DEF6 SGK3 SACS RDH13 SGSM3 RPL15 NOMO2 GOLGA4 ATP7B PTCHD3 URB1 ARHGAP6 NFXL1 BHLHA15 MACO1 CR1 CYP1A1 ABCA3 ATP9B CD163L1 KY SNX19 POMGNT2 PFN4 TONSL AGBL2 SYT17 CPE RAB27A RSBN1L CARF ALS2 TST PPP2R1A TRIM28 ANKRD12 CIMAP3 PPAT AKAP9 BTBD8 TNNI2 MBNL1 GRIPAP1 ABCA1 MIOS MUC6 GNA13 TUBA3D PDK2 TTC22 SULT1A4 ARFGEF3 MAP3K9 RPL37A RBP2 CA14 CWH43 RXRA RHOBTB1 PTK7

Column: 41598_2020_66052_MOESM7_ESM.xlsx-Sheet1-Unnamed_2
Caption: Supplementary inforamtion7
Genes (1006): SPTAN1 EPGN SYDE2 TRIM3 SLC6A8 CSPG4 ANKRD12 SLC7A14 TXNDC5 SLC4A7 TPCN1 STAC3 LOXL2 H4C14 STK10 ARHGAP6 EEA1 RAB6A TSPAN3 CFAP58 ZNF654 HTR3D ANKRD10 NR2E1 CD163L1 CFAP65 FIG4 KLHL28 CLEC5A STS KIAA0825 OLFM1 CARF CDH23 GAS2 SIRPD TECPR1 SLC44A1 SLC34A2 SULT1C2 NOLC1 ZFYVE27 ZNF84 KLHL26 SEMA4B OSBPL9 ULK4 PNPLA4 TSEN54 CIMIP2C MDH1B LAMA4 GRAMD1B SLC5A9 ARSI ZNF474 MYL1 SMTN COL5A1 UBE2J2 AGRN RBP2 RAB27A BET1L CNTN1 PTCHD3 QRFPR CFHR5 GPR158 ATP9B ARRB1 HTR3E TH TRIM8 SPATA31H1 SIM1 ADGRG3 SLC6A9 PRDM9 POMT1 PDK2 CBS TTN NXN PTEN ENPP5 GALNT7 H2AC21 NR1D1 ROGDI DNAJB6 NLRC5 GPR153 CHRM2 SBSPON RPL15 ACAP2 OR10P1 CENPE ADD1 LMBRD2 FZD8 HS3ST4 SLC12A8 KIF24 CDS2 SLC38A10 PPM1L SPMIP10 NLRP3 CYP1A1 DBH ZNF423 CEP85 ITGA8 CIMAP3 DNAJC16 CNBP BIVM ANKRD50 SRBD1 RNF225 CHD9 SULT1A4 AP3B2 ST6GALNAC3 TMPRSS9 TREH HMCN1 MFSD6 ANKRD28 ENPP7 FASTKD1 COL14A1 MGST1 SLC15A2 CFAP95 MIOS ABCA3 HERC2 GRIPAP1 RHOBTB1 AGAP1 TSPOAP1 LHFPL3 CABLES1 NDP TUBA3D NDUFB1 TMEM259 FAU DNAI1 TIMP1 ZFP41 PRKCD RXFP2 BARX1 KNTC1 PCGF1 ZNFX1 SPAG17 UNC80 SEC61G PLK2 STX6 REELD1 PHKB ADA SYTL3 NPSR1 TRIM23 RSBN1L TJP1 TAB2 DCAF15 STMN2 FEZF1 PALS1 PRUNE1 RUNX2 PC HARBI1 WDFY3 GTF3C1 OPA1 RAB29 CXorf65 TUBA4A KIAA0319L CA14 AHNAK STOM GALK1 RNF11 S1PR2 CATSPERG PRDX6 SLC20A1 TCF7L2 APOD PRODH MINDY2 ODAD4 GRIK2 USP22 PACRG DPP9 JAML FBXL15 TTC39B NFXL1 ADARB1 NWD2 FAM234B OSBPL8 ADAMTSL3 ITGA9 AGBL2 PDE5A NPFFR2 BDH1 DOK7 RAB37 TLNRD1 GSTM4 TRPC6 NEDD4L LIN52 LARGE2 GLRA3 MID1 GRID2 PXYLP1 NMBR FLNA TARBP1 DNAAF9 MECOM RPL11 GPR155 SRPK2 DNAH5 AKAP14 MINDY4B C10orf53 FOXG1 TMCC2 ALDH2 ABCA2 WDR25 NAGK QKI CYP2C18 ST6GALNAC5 ADGB CFAP70 SLC22A16 UNC119B ACTA1 PAX8 DUSP22 TAT PAM PTPRM TONSL HNMT METTL27 DLL3 PCYT2 ALPL CLEC19A TIMP3 RNF17 YPEL2 OTUD5 CSMD2 LRIG1 ATP13A4 RB1CC1 CASP2 COL9A2 LRRTM2 BTAF1 TTC22 ANK1 GCC2 CNGB1 ANKRD17 PTPN13 SERGEF SLC22A3 AMPD2 KIDINS220 KLHL29 NOP2 GRIN2A RPL13 GRIP1 ANKRD6 GAL3ST1 ADGRG4 IFI27L1 ABHD2 NLRP14 MUC22 RGS7 CHTOP RPL24 CEPT1 ICA1 MAP4K4 CES1 ERCC4 NUP210 TRIM28 EIF4E3 SLC16A3 PARP6 PCLO SH3BGRL3 ELAPOR2 IGLON5 REXO1 GPR183 RPS24 TST SLC8A1 H1-0 UGT2B4 ADGRG2 SLC24A1 CIMAP1B CCDC13 P4HTM SACS KLHL17 IKZF1 DNAJC13 DMRTA2 ROBO2 DSTYK TUBA1A USP24 UTP20 RXRA TLCD3A CNBD2 CFAP68 RANBP3 MSI1 MAGEE1 RPL23 HTR1D DIS3L NTN1 AMIGO2 CCDC186 KIF1B RAD9B SELENON HLX NCDN MTUS2 CAPN3 UHRF1 ANKRD29 CPT1A TRAF3 TACR2 HTR3A EFCAB6 SLC35F5 GALNT10 PDE9A PEBP1 ABCB4 UGGT1 PTPRE H1-2 ABCC8 STN1 VAV2 TRIP11 KISS1R SPEG TRIM13 ADCY10 KCNK12 SH3PXD2A VCAN BRAF CYB5D1 MYH6 STMN1 SSC4D MYORG NRXN2 PLEKHH2 ANPEP WDR3 CCS LASP1 LINC02210-CRHR1 TMEM200B HECTD4 SSTR3 EMID1 DPEP1 CRTAC1 TNNT2 GAMT SCARA5 SPEGNB RASD2 CPT1C ZNF362 ANKRD63 HPS4 TMEM63B PPP1R36 HOXB7 VANGL1 USP16 HSPG2 GOLGA4 SYT12 SNED1 ELAC1 PHACTR2 FGFR3 MAPKAP1 ITGB1 NDNF FBXL16 ARFGEF1 LARP4 TPP2 PNLIPRP2 CIRBP RET ING4 KDM8 DHCR7 STX1A PPFIA1 OIT3 ATP5PD RHCG SQOR ZCCHC12 TOPBP1 CCDC87 ADGRD1 ACTRT3 SSTR4 CKAP5 CCDC141 CPN2 SLC19A3 SMG6 CD9 NT5E AKAP9 GSTA4 SPINT1 PTK7 FCGBP SMCHD1 MROH1 APBB2 CALM1 TP53BP1 CADM1 FTH1 ALS2 MEN1 SAMHD1 MFSD6L CNTRL APBB3 TANC1 LRATD2 CPD ADAM23 SLC7A3 SGSM3 POMGNT2 CLASRP CCT2 CAV1 LAMP1 GRIA4 GATM FRAS1 SLC45A2 AVPR2 FSTL5 SPMIP1 EPS15L1 GRIA3 ANKRD55 TMEM121B NKX2-1 NTSR2 HYOU1 CSAD ACSL5 XPNPEP1 ANKRD66 GRWD1 TMEM164 POLG CACNA2D1 MARK3 FNBP1 ATP13A3 XPO7 KLF2 TMEM181 NRXN1 ZFAT SETX MIB2 MANEA STXBP1 SYT17 COL4A5 SLC4A11 CSMD1 DCAF12 SPATA20 HIVEP1 SLC49A4 BMP3 C18orf63 PDLIM7 ATP2C1 ATG14 KATNB1 CASR ST3GAL3 KPNA2 LDLR TRPA1 L1CAM TPT1 GPX1 CERK IGFBP7 TBC1D30 TMSB10 PTPN23 SLC27A6 SSPN LGSN DEF6 GAREM1 DMC1 DNM1 SRC SLC8A3 HYCC1 APAF1 AMN LRRC15 ALMS1 PPAT SLC51A TGFBRAP1 PTGR2 KIF21A HLTF GPR22 HRH4 SEPTIN3 KMT5A LPA NDUFA11 UBA1 PRKCI LGALS8 SPARC PROM1 MTMR9 TASOR TEP1 RNASET2 NIPSNAP3A DRC8 BHLHA15 POGK TBX2 ERF CHRNA1 GSAP DCUN1D4 MFSD1 CYP1B1 PHF24 CYP27C1 MYO1B DMRT2 BCHE FCN3 CLEC4A KPNA6 CR1 BMPER TGFBI ARRDC4 HELZ2 PROX1 PMIS2 VCPIP1 TNNI2 PDLIM5 EDNRA SLIT2 TES RABGAP1 VPS13C RAB2A DSCAM CROCC NAGPA PCSK9 RPS11 CRY1 CD5L TRHR FAAP100 BTBD8 MAOB NAALAD2 GAK IGFALS VTN TRAPPC8 PCYT1B TMEM151B UBE3A MSR1 MYO15A GDPD5 SETD1B ACTN2 LETM1 IVNS1ABP HRH3 PTPN11 LRRC70 TBC1D16 DNMBP TRIM36 OSBPL6 MACO1 TRIM17 SCRT1 CPLANE1 MRC1 ACOX1 SGK3 IHH LSM14A GGT1 MIEF1 CSRP2 LRP5 ZBTB49 FAM110C NR4A2 USP3 BRD10 ATP8A1 MGLL NOD2 GRAP2 GNA13 SLC23A2 AVIL RPL30 NPHP3 SEMA6D LACTB XPR1 BHLHE22 HEATR1 ADCY5 ARFGEF3 AMY2B GBA2 SH3D19 SLC5A12 TAGLN NLRP4 ACAN ZDHHC2 TTYH3 SLC29A1 TIMP2 CPE ABCC4 HNRNPDL ABCC1 TSHZ3 TOPORS CFAP100 ZNF160 CKAP2 GAD1 SLC38A9 GAA ZCCHC13 VPS50 AKAP1 TPM3 RSPH1 ACCSL RPAP1 CCKBR LRRC23 TMTC3 PFN4 URB1 NWD1 MED27 ABCA1 CLPTM1 TBC1D2B RPS28 CELSR1 GHSR SORBS3 CFAP157 SLC6A5 B3GALT1 SLC16A9 NOL8 NEURL4 CPTP IPO5 ERC1 HVCN1 B4GALT7 GLB1L2 C1GALT1 CADPS FABP2 TMEM25 NFX1 LTB4R LRP12 RERG SLC35E4 ATG4B DIO1 MAP3K9 ST7 CPS1 FEZ2 MCF2 GRM6 TDG SLC7A8 SLC38A11 PROZ SMKR1 DGKZ UBASH3B TINAGL1 SPON2 PMFBP1 GLIPR2 CX3CR1 LIPA UCHL3 SLC7A9 MEST CHDH VAC14 SELENOK ATP6V0A1 IPO4 SLC5A6 SEC14L2 ARSA PLXDC2 RPS7 GALM PRELID2 BCAN GRM3 SPECC1L RILPL1 TAOK1 MEIG1 FMNL2 TBC1D24 CNGA1 WNT1 CREM ABCG4 CPED1 RNF213 PTPRB SCUBE1 LRPPRC RAPGEF2 PTF1A TNS3 COL2A1 SEMA7A SULT4A1 RASGRP3 RPS27L STARD10 LHCGR BMP1 TCF15 TLR3 MYL12A DNAL1 KRT1 SYT15 TLL1 CYP3A4 KAZALD1 SVEP1 SLC9A5 GLTPD2 TLCD5 HPGDS COL24A1 SEC23IP GRIN1 WNT6 PRKAG2 CKM PLEKHM2 RPL29 TTC29 FRMD3 ACTB TCF24 RPTN RAB30 SPEF2 STK32B TNR RGN SPATA22 WASF2 RALA TIE1 PRRT4 PPP2R1A NUP214 NAIP PKDCC ESRRB FURIN POU3F2 OBSCN PELP1 AACS TRAPPC10 LOXL3 DNAH10 CYP2U1 ITSN1 TRIM59 SF3B1 PAFAH1B1 GNRHR GAPVD1 HORMAD1 DCLK1 KY MORN1 ZNF507 CHRNA3 DSPP TRIM71 GOPC RPL4 ANK2 BRS3 REV3L RPL37A ATP7B NEK9 SNX19 ARID1B ADRA2A MAP2 NTRK2 TRPV6 ARHGAP21 BPTF MAP1A SUSD2 CCDC102A DDHD1 FHL3 SLC24A5 ABCB6 ATP5MK ABHD15 PLXNA2 RHBDL3 MBNL1 IPMK ANO8 DNAAF10 ABCB10 MARCHF3 MYO7A DRD1 NYX DGKQ RAB39B SARM1 FLG2 GLRX2 GIT2 ATRX SPOCK1 ASGR1 SLC30A2 TAAR2 MMP24 NTF4 NIPBL LNPK FASN EXOC4 MPPE1 PIERCE1 AREL1 ATF3 RIC1 ARID2 FOXP1 SPMIP11 SLC5A3 KLC1 GNPTAB CEP152 TRPC4 MMP17 RIGI TRIM2 PAPSS1 MTMR7 USP36 TPR SLC60A1 MYSM1 CWH43 SIRPB1 AMN1 INPP5F EIF2AK3 AKR1A1 ST6GALNAC6 FPGT-TNNI3K PCSK7 STK11 AQP8 CCDC42 KIF13B AP4E1 PHF2 RABL6 H3-3A CORO2B CPNE8 SMC5 GPR61 BCAS2 AK8 MMS19 ASPH GDF11 MED29 MAB21L2 TPST2 FAM174A NCEH1 XPO6 ARHGAP32 BTN3A3 MDN1 GGT7 GOLGA6L2 H2AZ2 STK4 AASS MUSK ATM RNF216 KIFC3 U2AF1 THAP9 PODN ATOSA

Column: 41598_2020_66052_MOESM6_ESM.xlsx-RN_Differential_Expressed_Genes-Unnamed_4
Caption: Supplementary inforamtion6
Genes (1023): NTSR2 NR2E1 TRIM8 SLC16A9 TBC1D30 RPS7 HYOU1 TJP1 MARCHF3 ABHD2 ANK2 ENPP7 MED29 PTF1A WNT6 FAU HERC2 OSBPL8 RANBP3 CKAP5 UGT2B4 CADM1 UGGT1 STX6 TRPC4 METTL27 FHL3 RASGRP3 SLC44A1 TECPR1 WDR3 POLG HRH4 NRXN1 SNED1 SYTL3 HMCN1 ZNFX1 TREH SPECC1L SLC5A3 SLC6A5 CENPE XPNPEP1 SRBD1 GPR183 RNASET2 TSHZ3 BTAF1 CFAP95 LACTB USP24 RPL23 CATSPERG ARSA ACRV1 ELAC1 PNLIPRP2 CCDC102A ADGB CHRM2 RET ICA1 AP4E1 TBX2 KATNB1 KLHL28 USP22 CABLES1 RUNX2 SSC4D NPSR1 HRH3 PTPN11 ARSI RHBDL3 ACTB SEC61G H1-0 HEATR1 C10orf53 MACO1 CEP152 HTR3A ATP5MK PRRT4 ZFAT GAD1 LNPK NIPBL MIEF1 COL5A1 TAGLN TLCD5 GAPVD1 RAB6A GALK1 HVCN1 PKDCC XPO6 LARP4 KAZALD1 TMEM151B MUC22 RSPH1 CKAP2 RGN CYB5D1 MYO15A DNAH5 CLEC5A LOXL3 EPS15L1 ERF DGKZ KLHL29 ZFP41 SLC15A2 UBA1 PRDM9 SPEG ANKRD17 BCHE SPATA31H1 REG4 OSBPL6 LINC02210-CRHR1 TBC1D2B FOXP1 LRATD2 GGT7 GRIA3 GAA NDNF HECTD4 NOL8 CPTP DMRTA2 CIMAP3 UNC80 ST7 FEZ2 KLC1 B4GALT7 PPM1L VTN CCKBR GALNT7 FBXL15 SLC49A4 DIS3L YPEL2 RPL29 EIF2AK3 ATP13A4 ADARB1 SLC23A2 BMPER BMP3 ANKRD28 OIT3 ADGRG4 SLC5A6 ZFYVE27 RHOBTB1 TRIM28 RPS11 RNF225 TINAGL1 DMRT2 PTPRR DNAH10 GLRA3 AVPR2 VPS50 SLC29A1 ANK1 EMID1 ALDH2 DDHD1 MSR1 MAOB GPR22 ZNF507 MSI1 ROBO2 TLR3 SRC RXRA PDLIM7 CHRNA1 MFSD6 CHST1 SLC34A2 ATM SCUBE1 CNGA1 FRAS1 CRTAC1 H4C14 UHRF1 BPTF MEST SLC8A1 NT5E SSC5D KIF1B WNT1 TRIM59 CYP3A4 CNGB1 GOLGA6L2 AGRN TNS3 TP53BP1 ATG4B B3GALT1 ABHD15 TXN SLC12A8 MAGEE1 CFAP65 FASTKD1 SUSD2 TMCC2 MPPE1 WDR25 GSN TAB2 XPO7 PARP6 PIERCE1 AGBL2 DNAI1 BDH1 COL14A1 TNNT2 TMTC3 DNAAF9 STK4 GRIN1 FCN3 TRPV6 SLC24A5 ABCG4 NRXN2 IHH SLC5A9 DMBT1 DCLK1 NEK9 SF3B1 CLASRP TAAR2 ARID1B DNAAF10 UTP20 GBA2 VANGL1 DRC8 MMS19 PTEN STX1A DCAF15 RPS24 ABCB10 CPT1A ITGA8 RPS27L SQOR RNF11 CX3CR1 GAL3ST1 LRRC15 PTCHD3 CXorf65 PRKAG2 DGKQ SPATA20 OTUD5 PCSK9 ROGDI ACTA1 SLC51A MYO1B MIOS ST6GALNAC6 ZDHHC2 HLX AREL1 SORBS3 ODAD4 PHKB SSTR3 PMFBP1 SLC24A1 GRM6 VPS13C PTPN13 SLC27A6 IFI6 CCDC87 SEPTIN3 NOD2 HTR3E MYORG UBASH3B ADGRG3 PTPRE KIFC3 TMEM259 CYP1B1 ANKRD55 DSTYK PELP1 DCAF12 UCHL3 PNPLA4 MECOM PCYT2 TMEM164 ST3GAL3 FSTL5 GRIP1 ATP13A3 MFSD1 COL24A1 LIN52 TRAPPC8 NTRK2 GPR158 ATRX COL4A5 GRIA4 PTK7 BRS3 BHLHE22 TXNDC5 MTUS2 HSPG2 NKX2-1 GAREM1 MORN1 RAB39B TRIM13 S1PR2 MID1 AMY2B ABCA1 BRD10 GLRX2 REV3L WSCD1 SYT12 SLC8A3 DNMBP KY AP3B2 ZNF474 CCDC186 GSTM4 PCLO KIF13B ZCCHC12 TLNRD1 CROCC RASD2 PLEKHM2 CALM1 ACAN NIPSNAP3A UBE3A GATM BCAS2 TIMP2 TOPORS QRFPR USP16 GPR155 AASS CFAP58 MINDY2 STK32B MYH6 ZNF423 RPL24 STXBP1 CSRP2 FCGBP LRRC23 CKM TOPBP1 LETM1 SIRPD SELENON SLC6A8 DPEP1 EPGN NDUFA11 TSPAN3 SLC22A16 PPP1R36 DIO1 SAMHD1 EDNRA HARBI1 TNR SPAG17 ADCY10 AKR1A1 CD9 SBSPON GAMT NFX1 SVEP1 SGK3 RTL1 ANKRD6 LPA DNM1 RPAP1 SEMA6D FEZF1 AKAP1 MALRD1 ING4 ALMS1 KRT1 FMNL2 CIMAP1B PDLIM5 CYP1A1 ADAMTSL3 BARX1 TRIM17 DPP9 ANKRD63 TNNI2 CAPN3 TBC1D24 KIF21A AACS ARHGAP6 ACE RHCG TAT IVNS1ABP ZNF160 PTPRB PEBP1 CASR RIGI PAPSS1 TGFBI CPN2 GPX1 ANKRD50 ADRA2A CYP27C1 SLC7A8 ATG14 SLC38A9 ADGRD1 NTF4 TRAPPC10 ANKRD29 GRM3 ATP7B TRIM2 SPINT1 ATF3 CREM AQP8 RAB30 DLL3 LGALS8 MYL12A CHDH APBB2 BET1L SLC6A9 NYX RXFP2 ATP2C1 TRPA1 NFXL1 NR1D1 ADGRG2 FAM234B IGFBP7 MTNR1B SLC7A9 TPT1 CPNE8 ESRRB NLRP4 RNF17 VCPIP1 HIVEP1 GRIPAP1 CLEC4A MAP3K9 KIF24 MGST1 NUP214 CHTOP GIT2 LHCGR ALPL FAM110C RAD9B TSEN54 CORO2B CFAP100 GOLGA4 IGLON5 EXOC4 GNRHR VAV2 ACOX1 NDUFB1 GALNT10 ACTN2 ATOSA TMEM121B STN1 ABCC4 NCDN RILPL1 SH3BGRL3 ST6GALNAC5 NTN1 H1-2 OPA1 ARHGAP21 STS VCAN SPEF2 DCUN1D4 PC AMPD2 IPO5 HYCC1 ITGA9 ITSN1 IFI27L1 HORMAD1 MRC1 PPAT MDN1 PHF24 SPATA22 GRIK2 STK11 CLPTM1 FZD8 LRPPRC TPR CNBP SLC5A12 ANKRD66 TMEM25 HNMT TIMP1 LRP5 KPNA2 ADAM23 SGSM3 GRID2 MCF2 TST MDH1B GRIN2A GALM SIRPB1 ABCA3 CIMIP2C MROH1 GGT1 ACSL5 TSPOAP1 RSBN1L STMN1 EEA1 INPP5F SARM1 TTC22 SLC4A7 CPE SLC38A11 APAF1 RAB2A ANO8 TEP1 TTC39B SLC45A2 CWH43 KLF2 SPOCK1 RPL30 ACAP2 ABCB6 GDPD5 OBSCN GTF3C1 KMT5A TASOR TUBA3D MIB2 CLEC19A PMIS2 KCNK12 PAFAH1B1 LSM14A SLC35F5 CFAP157 GAS2 PHACTR2 CCS SRPK2 ERCC4 SLC60A1 NOP2 RPL11 SPMIP10 ABCC8 SSPN CPLANE1 NAGK RPL37A TMSB10 DRD1 CSMD2 NOLC1 PALS1 ARID2 REXO1 IPO4 ZNF362 MEN1 LRRTM2 SEMA7A NDP FAM174A TUBA1A GAK LRIG1 FGFR3 H2AZ2 CRY1 JAML EIF4E3 DMC1 CCDC141 TUBA4A ANPEP FIG4 SLC35E4 REELD1 MTMR7 ULK4 LGR6 TH NLRP14 URB1 SACS PACRG BMP1 C18orf63 OLFM1 CEP85 CCT2 ARRB1 NLRC5 MYO7A SH3PXD2A MANEA ZCCHC13 SERGEF MBNL1 DNAJC13 THAP9 PCGF1 GPR153 POMT1 MED27 RGS7 PROX1 APOD SETX LHFPL3 CD5L ARHGAP32 HPGDS DHCR7 DNAL1 CHRNA3 AKAP9 HLTF UNC119B LOXL2 CPT1C SCARA5 KIAA0825 U2AF1 TPP2 ARFGEF3 SMKR1 KIDINS220 PRODH CEPT1 GLTPD2 CADPS SEMA4B SLC30A2 KIAA0319L ABCB4 FAAP100 USP3 CPED1 TMEM200B CNBD2 CARF TRIM3 TMEM63B NPHP3 PDE5A AGAP1 RABGAP1 SLC22A3 ABCC1 PFN4 PCSK7 TMPRSS9 MAB21L2 FRMD3 COL2A1 RPTN BTBD8 FLG2 SELENOK STAC3 P4HTM PRDX6 GNPTAB PROZ ATP8A1 RBP2 TONSL LIPA NR4A2 KISS1R TRIP11 SLC7A3 TDG CHD9 ERC1 PROM1 CSMD1 ANKRD10 TACR2 POU3F2 ATP9B TIMP3 TRIM23 TGFBRAP1 BTN3A3 SULT1C2 PRELID2 DSPP WASF2 FABP2 ACTRT3 NXN SYDE2 SLC16A3 TRHR SPARC AMIGO2 GLB1L2 AVIL CNTN1 MFSD6L SMTN GPR61 CACNA2D1 PCYT1B PRKCI MINDY4B TANC1 DEF6 TCF24 OSBPL9 CES1 TRIM36 CDH23 RAB37 RERG LGSN ARFGEF1 CYP2U1 FURIN LTB4R SLC46A1 NUP210 CELSR1 KLHL17 NPFFR2 DUSP22 CYP2C18 POMGNT2 RPL4 RAB29 ZNF84 ASPH SYT15 CFAP68 STARD10 TTC29 LDLR WDFY3 CSPG4 PODN BHLHA15 SIM1 NAALAD2 MEIG1 VAC14 GRAMD1B CPS1 KNTC1 SLIT2 CFHR5 LAMP1 QKI MYSM1 ASGR1 RB1CC1 IKZF1 EFCAB6 GCC2 KDM8 H2AC21 SH3D19 CD163L1 TAOK1 PRKCD TTYH3 RPL13 FASN NLRP3 HOXB7 HTR3D NMBR FTH1 TTN ADA LMBRD2 SPMIP1 TBC1D16 SPMIP11 FBXL16 TLL1 KLHL26 LASP1 HELZ2 SPEGNB RIC1 RAB27A PRUNE1 PLXDC2 LRRC70 AK8 MAP4K4 ANKRD12 SLC38A10 USP36 CPD RABL6 LARGE2 NWD2 GRWD1 PLEKHH2 LRP12 NEDD4L TLCD3A ZNF654 PDE9A TMEM181 CCDC42 ATP6V0A1 FNBP1 L1CAM MAP1A MUSK CA14 SEC14L2 GRAP2 AKAP14 AMN1 APBB3 PHF2 RALA CFAP70 PTPN23 SLC19A3 STK10 MMP24 AHNAK PTPRM AMN CBS PXYLP1 MARK3 MAPKAP1 STOM MMP17 SLC4A11 ADCY5 SCRT1 ATP5PD SETD1B MTMR9 SNX19 SMG6 GLIPR2 KPNA6 NWD1 FLNA NAIP TRIM71 TRPC6 RPS28 STMN2 NEURL4 PLXNA2 NAGPA TPCN1 ABCA2 CR1 MGLL GSAP HTR1D SMC5 XPR1 SULT4A1 TES SPTAN1 BIVM DSCAM GHSR PAM CDS2 ITGB1 GDF11 UBE2J2 RAPGEF2 PTGR2 TPST2 CCDC13 ARRDC4 CASP2 ZBTB49 PDK2 ELAPOR2 ENPP5 HS3ST4 SEC23IP TCF15 CNTRL SSTR4 COL9A2 CSAD CERK GSTA4 SLC7A14 TARBP1 RNF216 GOPC PPP2R1A RPL15 SULT1A4 SLC5A7 SMCHD1 MAP2 SPON2 PAX8 DNAJC16 NCEH1 TCF7L2 POGK SLC20A1 PLK2 HPS4 IPMK RNF213 TRAF3 ACCSL H3-3A DNAJB6 ALS2 PPFIA1 TPM3 CIRBP LAMA4 FOXG1 SLC9A5 BCAN SYT17 BRAF DOK7 C1GALT1 OR10P1 FPGT-TNNI3K HNRNPDL GNA13 MYL1 DBH ST6GALNAC3 CAV1 TIE1 ADD1 IGFALS

Column: 41598_2020_66052_MOESM6_ESM.xlsx-RN_Differential_Expressed_Genes-Unnamed_5
Caption: Supplementary inforamtion6
Genes (1047): MED29 PTPN11 GLTPD2 EDNRA SSPN CCKBR HSPG2 MIB2 SYT12 BCAN H1-2 H2AZ2 GRIK2 CYP1A1 GRAMD1B PLK2 SARM1 EFCAB6 COL24A1 ACTA1 ADGRG3 STAC3 LGALS8 GRAP2 RAD9B OSBPL6 TBC1D24 ABCA1 TRPC4 B4GALT7 ATF3 ST6GALNAC6 SLC6A5 TMEM259 QRFPR TRAPPC10 SF3B1 PHF24 HPGDS LPA PLXDC2 TRIM59 GRIA3 TMEM121B PTPN13 ODAD4 SETD1B AKAP9 CBS ACTB SYNRG GPR183 MMP17 ITGA8 COL14A1 PAFAH1B1 TRIM13 FAM110C GAL3ST1 KIF21A TMTC3 ANKRD55 GAA METTL27 PXYLP1 ATP5MK MAGEE1 BMP1 DMBT1 RIGI IGLON5 SPOCK1 KIDINS220 DPEP1 VCPIP1 ARHGAP6 DMRTA2 GAK BMP3 IHH ATG14 CNTN1 ACTN2 LRRC15 ELAPOR2 C18orf63 DGKZ PROZ TMSB10 RILPL1 CLEC5A CPTP PRDM9 CHRM2 MIOS KIF1B CKAP5 STX6 KPNA2 ACTRT3 CA14 HOXB7 ACE LGR6 ZNF84 TMEM25 HEATR1 RPS27L DLL3 POMT1 POGK GRWD1 FBXL16 USP3 ULK4 PHKB CYB5D1 SPMIP11 ATP2C1 EIF4E3 FNBP1 MUC22 VAV2 ABCC1 DSCAM MTMR9 SLC38A10 GRID2 CSMD1 CDS2 TRIM28 DDHD1 TLCD5 NLRP14 CAPN3 AKAP14 CES1 CD5L CHN2 VANGL1 DIS3L HELZ2 ACOX1 ADRA2A NPSR1 MUC6 DNAJB6 MGAM MACO1 CYP2U1 GSTT1 MAP2 LAMA4 SVEP1 NOP2 PODN CFAP58 SGSM3 AQP8 DPP9 CPT1C LHFPL3 TRIM2 SLC5A9 VPS50 MYO1B RAB29 MFSD6L CIRBP VTN CFAP100 MAP3K9 RPL15 ABCB4 KLHL26 ARID2 RTL1 GLIPR2 RB1CC1 MTUS2 SPEG MFSD6 STOM SERGEF RHBDL3 CABLES1 ZNF654 CHTOP MAB21L2 STK10 HNMT FIG4 CEP85 PTPRE HRH4 HRH3 AGBL2 ARSI EPS15L1 PCSK7 WASF2 SLC5A7 GDPD5 TMEM164 PARP6 GCC2 SPON2 GIT2 NAGPA RAB6A CLPTM1 PFN4 TP53BP1 PAM SLC7A14 THAP9 ENPP5 EEA1 USP24 KLHL17 MUSK SUSD2 WNT1 DEF6 RASD2 PTK7 GOPC PROM1 TRIM3 TMPRSS9 B3GALT1 OR10P1 SLC8A3 SSC5D NT5E LAMP1 GRIP1 APBB3 TCF24 SNED1 SSTR4 LETM1 ZNF474 EIF2AK3 ATP7B KCNK12 MCF2 PLXNA2 LRATD2 RPS24 CASR LRPPRC PTPRR U2AF1 CFAP157 HTR3E PPAT PPFIA1 MED27 CXorf65 CIMAP1B COL4A5 TMEM63B CSPG4 MROH1 RPTN XPR1 HARBI1 TONSL ATP5PD L1CAM H2AC21 UHRF1 SULT4A1 SLC8A1 RPS7 ARRB1 ARSA PIERCE1 SLC23A2 TBX2 TUBA1A SULT1C2 AHNAK PACRG PRELID2 SIM1 HPS4 LHCGR FABP2 SH3D19 SETX TNNI2 TLL1 TBC1D30 ZDHHC2 ABHD2 SMG6 LACTB TTC22 SMCHD1 BMPER PRDX6 GPR22 KISS1R ATP8A1 RPL30 MYSM1 WNT6 ARFGEF3 XPNPEP1 ABCA3 PPM1L MYL1 SLC6A8 GLB1L2 GBA2 ABCB6 ABCC6 APOD BHLHE22 CCDC141 TPCN1 ITGA9 PPP1R36 DNAAF9 CLEC4A IGFBP7 TES TRIP11 RABL6 HYCC1 ADGRD1 LNPK PNLIPRP2 MEST KLC1 MDH1B ACCSL RIC1 PRKCD SOCS7 SLC60A1 FURIN SGK3 PAPSS1 SIRPD DMC1 NUP210 AMN UBA1 KDM8 IVNS1ABP RHCG CCDC186 GRIN1 CDH23 RSPH1 STXBP1 MAP4K4 NDUFA11 SELENON ARID1B CEP152 AMN1 BDH1 CLASRP CFB MSI1 JAML RGS7 FSTL5 ZNF160 ANKRD10 SLC27A6 RPL4 SACS GPR153 NTN1 SLC24A1 ATRX RAB2A ATP6V0A1 GRIA4 AKAP1 RPS28 GALNT10 SPINT1 ARRDC4 NXN SLC5A3 IFI6 PAX8 DNAH10 GPR158 RNASET2 SNX19 DSPP CYP27C1 UNC119B IKZF1 GABBR1 AP4E1 STK32B FTH1 TEP1 OR5V1 SLC12A8 MFSD1 MID1 MIEF1 CORO2B FPGT-TNNI3K SH3BGRL3 PCLO INPP5F CELSR1 TASOR ZCCHC12 SLC5A12 TMEM200B RASGRP3 UGT2B4 SLC15A2 POLG HLX DNAH5 ZNF362 RAB27A SQOR URB1 AACS MANEA TSPOAP1 RPL37A ANPEP RPL29 DCUN1D4 CNBP XPO6 ABCB10 SLC44A1 IFI27L1 TAAR2 GAMT DNAJC16 CAV1 RPL11 DNAJC13 CPN2 GLRX2 SLC24A5 TCF15 CHRNA3 HERC2 UGGT1 PLEKHM2 CCDC42 CYP1B1 TPM3 TAB2 VCAN SCARA5 LOXL2 PRKAG2 KIFC3 LIPA PTPRM KATNB1 KIF24 SLC35F5 TAT LMBRD2 ADAM23 TGFBI RDH13 SEC23IP CEPT1 UBE2J2 SRPK2 USP16 ARHGAP32 SLC49A4 SPATA20 CX3CR1 TAOK1 NOMO2 UTP20 DOK7 RPAP1 SELENOK SPEGNB SYT17 NCEH1 MUC2 NEURL4 RANBP3 REG4 KAZALD1 PCYT1B GDF11 NOL8 WDFY3 NMBR ANO8 SPARC CFAP68 CFAP95 MYORG TPT1 SYDE2 QKI FGFR3 OBSCN TSEN54 CHST1 SLC22A3 HTR3D HLTF TLR3 SLC16A9 AREL1 TIE1 RPL24 GALM BHLHA15 RAB39B CIMIP2C AMIGO2 CENPE TRAPPC8 LARP4 CPLANE1 MBNL1 CRY1 NOLC1 NAPEPLD SLC29A1 TCF7L2 SLC4A7 ST6GALNAC3 BCHE CYP3A4 GSTM4 ST3GAL3 SALL3 GAD1 ABCG4 PC ZCCHC13 SMN2 TRPV6 PELP1 TDG SPATA31H1 SMTN ACAP2 GALNT7 SMKR1 DNMBP AMY2B PTPRK CNBD2 TBC1D16 COL9A2 SCUBE1 ATP13A4 NTAN1 BIVM KCNH1 MYO7A FCN3 ZNF423 ACSL5 SLC45A2 TMEM151B PRUNE1 CFAP70 TRPC6 SEC61G RSBN1L TRIM36 WDR25 DNAAF10 BPTF GNPTAB ZFAT YPEL2 COL5A1 ZNF507 OSBPL9 TTN ERF CSRP2 UGT2A3 NRXN1 PDLIM7 SLC5A6 ZNFX1 TNS3 DUSP22 GGT1 TH LSM14A TRAF3 ADGRG2 SPECC1L SEMA6D TRPA1 PDLIM5 ING4 GPX1 FBXL15 SPATA22 SLC30A2 SLC51A STK11 TPST2 CCS AGAP1 SPMIP10 ITSN1 WDR3 GSAP GAPVD1 SPTAN1 ZFYVE27 H1-0 BTAF1 SYTL3 CCDC13 POMGNT2 OPA1 PTCHD3 KLHL28 USP22 PDK2 FLG2 RPS11 EPGN LDLR CPE MYH6 GAS2 MECOM CADPS ADCY5 NLRP3 DNAI1 TACR2 MPPE1 TPR HTR1D LARGE2 MRC1 MYL12A PTPN23 CSMD2 FAAP100 GRM3 ANKRD6 NDNF MARK3 SPAG17 C1GALT1 CATSPERG ARFGEF1 CREM ALS2 NR1D1 NAGK LRRTM2 SLC34A2 ERC1 GOLGA6L2 NLRC5 NKX2-1 HYOU1 NEDD4L TRIM17 PRRT4 TECPR1 ACRV1 UBE3A BET1L RERG MTNR1B GALK1 ST6GALNAC5 CCDC102A GRIN2A ST7 SLC38A11 ADA SULT1A4 MAP1A PMIS2 CERK SYT15 EMID1 IPO5 NEK9 P4HTM RUNX2 PNPLA4 KMT5A SRC TAGLN SLC16A3 PEBP1 NIPBL BRD10 NUP214 LINC02210-CRHR1 EXOC4 TSHZ3 APAF1 RNF11 FZD8 RET LIN52 ADGRG4 GSN ITGB1 GRM6 DIO1 TMEM181 H3-3A MGST1 SRBD1 GPR61 STMN2 TST TMCC2 GAREM1 LRRC70 GRIPAP1 LRP12 NIPSNAP3A SPEF2 AGRN DGKQ HTR3A NR2E1 NFX1 NPFFR2 HS3ST4 PRKCI KIAA0825 PCGF1 PTPRB MORN1 NRXN2 GLRA3 ANK2 REXO1 FHL3 MEIG1 TBC1D2B SEC14L2 MSR1 FASTKD1 CYP2C18 AKR1A1 TUBA4A TPP2 MMP24 MMEL1 CD163L1 ATP13A3 NCDN C10orf53 HIVEP1 ASGR1 TNR TIMP2 GATM ATM PHF2 BRAF CALM1 NAALAD2 NLRP4 COL11A2 FAM174A CRHR1 AASS MALRD1 SLC22A16 DNAL1 SLC19A3 PDE5A ADCY10 PTF1A MARCHF3 SAMHD1 CASP2 OSBPL8 TTC39B FASN ANKRD12 BTBD8 STS XPO7 FCGBP SLC7A9 ADD1 ANKRD28 CNTRL STX1A GPR155 REELD1 GNRHR TANC1 LTB4R GGT7 RAB30 GSTA4 ADGB ZBTB49 PCYT2 CSAD LRP5 BARX1 TRIM23 TDO2 SLC9A5 PTEN KY CARF GOLGA4 LRIG1 SLC7A8 ANKRD17 TXN SPMIP1 OIT3 MYO15A ALDH2 AVPR2 NPHP3 CHD9 RPL13 ICA1 CWH43 PHACTR2 AMPD2 DCAF12 ABCA2 PLEKHH2 BCAS2 RBP2 NAIP HMCN1 RNF17 NTRK2 ATOSA KRT1 REV3L TSPAN3 SIRPB1 ADARB1 DRD1 SLC38A9 SSTR3 FOXG1 CHRNA1 HNRNPDL RAPGEF2 KPNA6 CACNA2D1 CROCC POU3F2 NDUFB1 STMN1 ADAMTSL3 PTGR2 ACAN ENPP7 ABHD15 FRMD3 SCRT1 S1PR2 NYX CIMAP3 IPMK SH3PXD2A GHSR MAOB ROGDI UNC80 MDN1 CLEC19A RABGAP1 ALMS1 PROX1 NOD2 NTSR2 CKM PCSK9 ANKRD66 HVCN1 CCDC87 TTC29 ARHGAP27 AVIL ROBO2 CPT1A SLC6A9 ABCC8 DNM1 SLC35E4 RNF225 SMC5 SORBS3 LGSN MEN1 CPNE8 TRIM8 SEMA4B FAU AK8 SEMA7A CR1 RPL23 CNGA1 MTMR7 SLC4A11 LOXL3 CPED1 SSC4D DBH ESRRB KNTC1 PDE11A MGLL ASPH FLNA H4C14 STK4 KIF5C BTN3A3 MINDY2 GNA13 FRAS1 NFXL1 DCAF15 UCHL3 TINAGL1 KIAA0319L SLC7A3 CRTAC1 TXNDC5 HORMAD1 TJP1 DRC8 ANKRD63 ALPL LRRC23 UBASH3B TIMP3 RAB37 CFAP65 VAC14 ATP9B FEZ2 TUBA3D CHDH TOPORS ARHGAP21 MAPKAP1 KLHL29 FMNL2 WSCD1 SCG5 ERCC4 COL2A1 VPS13C TRHR RHOBTB1 TTYH3 LASP1 FEZF1 TOPBP1 NDP RXFP2 SLIT2 RALA DHCR7 NWD2 APBB2 TGFBRAP1 ANKRD29 SLC46A1 PPP2R1A TRIM71 IPO4 CNGB1 TARBP1 STARD10 OLFM1 RNF216 SLC20A1 PDE9A ELAC1 OTUD5 FOXP1 NWD1 KIF13B PMFBP1 CD9 RXRA ZFP41 CKAP2 ANKRD50 SEPTIN3 CFHR5 FAM234B CPD GTF3C1 TREH TNNT2 STN1 PKDCC MINDY4B MMS19 ATG4B CCT2 RGN AP3B2 KLF2 DSTYK NTF4 TLNRD1 CPS1 ANK1 TLCD3A BRS3 DCLK1 TIMP1 IGFALS HECTD4 PALS1 ABCC4 CADM1 SBSPON NR4A2

Column: 41598_2020_66052_MOESM4_ESM.xlsx-ES_rough_calculations-Ensemble_Gene_ID; 41598_2020_66052_MOESM4_ESM.xlsx-ES_Differential_Expressed_Genes-Unnamed_4
Caption: Supplementary inforamtion4
Genes (30): CFAP299 TLL2 CNTNAP1 CPA4 LDLR CSMD3 PPP1R42 PLSCR1 RASD1 NOTCH2 LDLRAD2 CFAP141 P4HTM XPNPEP1 SLC16A12 SULT1E1 BBOX1 TRIM45 THBS1 ST8SIA4 SVEP1 SLC36A3 TMEM183A CIMIP3 CTSB FAT1 GIN1 SLC1A2 SLCO3A1 RGN

Column: 41598_2020_66052_MOESM3_ESM.xlsx-ALM_Differential_Expressed_Gene-Unnamed_4
Caption: Supplementary inforamtion3
Genes (39): FABP2 SLC6A1 SBSPON TRPA1 HNMT GLRA3 ACE EMID1 ALOX12 NOTCH3 AMBP BCAN SLC16A12 CLEC17A DMBT1 ADGRG6 EIF3A HTR7 LRP1B CNTNAP4 CSRP2 REG1B LRP2 CYGB FOXA1 PRG4 SLC6A9 ADAMTS9 MMP24 PCSK9 MSTN CA7 GUCY1B1 IGFBP7 BTN3A2 FCGBP DCBLD2 NCAM2 OLFM1

Column: 41598_2020_66052_MOESM3_ESM.xlsx-ALM_Differential_Expressed_Gene-Unnamed_5
Caption: Supplementary inforamtion3
Genes (40): CYGB NOTCH3 SLC16A12 PRG4 DCBLD2 EIF3A AMBP BCAN ALOX12 CA7 MUC2 TRPA1 FCGBP GUCY1B1 ADAMTS9 ACE REG1B HTR7 PCSK9 SBSPON FABP2 OLFM1 FOXA1 DMBT1 CLEC17A EMID1 BTN3A2 ADGRG6 SLC6A9 HNMT SLC6A1 LRP2 IGFBP7 CSRP2 MSTN GLRA3 CNTNAP4 MMP24 LRP1B NCAM2
